Paper: PMC7998846
Source: Rummagene, which extracts columns of genes from supplementary tables. Genes are given as human symbols even where the study used another organism, and not in the table's order.

Column: cancers-13-01296.nxml--Ensembl_ID
Caption: 33 are known to be involved in DNA repair or cell cycle regulation pathways (**Table 1**)  Candidate olaparib response genes derived from analyses of GDSC cell lines in known DNA repair and cell cycle pathwaysENSG00000137074ENSG00000178999ENSG00000133101ENSG00000117399ENSG00000147889ENSG00000147883ENSG00000123080ENSG00000175216ENSG00000101412ENSG00000147155ENSG00000112039ENSG00000089327ENSG00000130222ENSG00000149948ENSG00000205339ENSG00000121621ENSG00000131899ENSG00000165304ENSG00000020426ENSG00000115942ENSG00000179094ENSG00000108518ENSG00000173846ENSG00000064933ENSG00000142507ENSG00000172716ENSG00000118007ENSG00000141510ENSG00000167553ENSG00000127824ENSG00000118640ENSG00000079246ENSG00000108953
Genes (33): PER1, MELK, CCNA1, SLFN11, PMS1, MNAT1, HMGA2, CDKN2A, PLK3, APTX, FXYD5, GADD45G, TUBA1C, FANCE, IPO7, E2F1, EBP, VAMP8, XRCC5, KIF18A, TUBA4A, CDKN2C, PFN1, AURKB, YWHAE, CKAP5, CDC20, PSMB6, LLGL1, STAG1, ORC2, TP53, CDKN2B
